Paper: PMC11873275
Gene lists read by software from the paper's tables and supplementary files (Rummagene). Names were converted to human gene symbols, whatever the organism studied; row order is not kept.

Column: 41467_2025_Article_57413.nxml-Table_1-Nearest_Gene
Genes (12): MRPS22, ZNF804A, PLCB1, SERPINA6, DMRT1, GFRA1, BCL11A, PRLR, FRMD1, SLC4A4, FLT1, OPCML

Column: 41467_2025_57413_MOESM3_ESM.xlsx-Tanzania-Unnamed_15
Genes (10): DMRT1, BCL11A, OPCML, CBLB, FRMD1, PLCB1, PACRG, PRLR, ZNF804A, SERPINA6

Column: 41467_2025_57413_MOESM3_ESM.xlsx-Tanzania_topmed-Unnamed_15
Genes (5): BCL11A, SERPINA6, FRMD1, OPCML, ZNF804A

Column: 41467_2025_57413_MOESM3_ESM.xlsx-cm_tz_bae_metal-Unnamed_22
Genes (6): ETNK1, SYT10, CHD6, SGCZ, BCL11A, GFRA1

Column: 41467_2025_57413_MOESM3_ESM.xlsx-cm_tz_bae_metal_topmed-Unnamed_22
Genes (8): SYT10, CHD6, SGCZ, OPCML, TRIM55, BCL11A, GFRA1, ETNK1

Column: 41467_2025_57413_MOESM7_ESM.xlsx-Sheet1-Oligonucleotides_used_in_this_study
Genes (16): ADSS1, BCL11A, ZNF804A, GFRA1, GFI1, GATA1, ALAS2, KDR, STAT5A, SLC4A4, HBB, OPCML, FLT1, SDHA, MXI1, MYB

Column: 41467_2025_57413_MOESM12_ESM.xlsx-heterogeneity_all_signals-Gene
Genes (5): OPCML, FLT1, SLC4A4, BCL11A, GFRA1
